Paper: PMC13554387
Source: Rummagene, which extracts columns of genes from supplementary tables. Genes are given as human symbols even where the study used another organism, and not in the table's order.

Column: ADVS-9999-e77622-s001.pdf-0-Protein; ADVS-13-e77622-s004.pdf-0-Protein
Genes (41): RPS13 BOP1 DNAAF5 EIF2A KIF11 ATXN10 LRRC59 MSI1 RBM39 RACGAP1 NIFK RANGAP1 CSNK2A2 GPATCH8 MMS19 EDC4 H1-3 EXOSC2 CWC22 ZBTB43 TBL3 PRRC2A EIF4A1 RSBN1 YTHDF1 EXOSC10 RFC1 PDE4DIP NOC4L NOB1 PKM TOP3B TASOR SRP14 EMG1 HSPBP1 AIFM1 RBMS1 RPL21 HELZ APOBEC3C

Column: ADVS-9999-e77622-s001.pdf-1-TIA1; ADVS-13-e77622-s004.pdf-1-TIA1
Genes (38): PRCC MRPS27 DLAT RPP30 TOMM20 RIF1 NFXL1 WDR75 DNTTIP2 TRIM21 CIP2A MOV10 ACIN1 LARS1 YTHDF3 ZC3H18 SLC25A4 CHD4 TCF25 ANP32B RFC3 G3BP1 DPM1 LSM12 POP1 RBM26 DDX24 RADX PRPF40A ANAPC7 LARP4 CLSPN RBM33 RPS25 DNAJC7 VAPA SRRM1 CPSF4

Column: ADVS-9999-e77622-s001.pdf-2-ALYREF; ADVS-13-e77622-s004.pdf-2-ALYREF
Genes (28): RPL7A MCM7 TOP1 TJP2 KRI1 ZC3H14 KRT6A SRRT TUBA1A YBX3 ATXN2L CTTN AKAP8L HSPA9 TRMT112 THRAP3 YWHAE PRKAR2A POGZ SUPT16H RPL7L1 DICER1 TRA2A IGF2BP1 NPM1 PBRM1 SCYL1 PDS5A

Column: ADVS-9999-e77622-s001.pdf-3-ERH; ADVS-13-e77622-s004.pdf-3-ERH
Genes (29): PDCD11 YTHDC2 ZC3HAV1 SF1 CHD1 PRKDC TDRD3 RPS27 UPF1 IGF2BP3 PRC1 IRF2BP1 YWHAQ DDX41 ZCCHC3 RBM5 DDX1 USP7 RPL3 RBM6 BAG6 STAU2 MCM6 NUFIP2 SF3A3 CALU DDX17 H2AC21 NOLC1

Column: ADVS-9999-e77622-s001.pdf-4-DDX21; ADVS-13-e77622-s004.pdf-4-DDX21
Genes (6): NONO RPS10 PPIG RBM8A IGF2BP2 CCDC9

Column: ADVS-9999-e77622-s001.pdf-5-ZC3H7A; ADVS-13-e77622-s004.pdf-5-ZC3H7A
Genes (46): HEATR1 NOL6 HBS1L NMNAT1 WDR18 RPS19 RPL32 DHX57 TARDBP HSP90AB1 H2BC12 RRP12 HERC2 SNX9 HNRNPH2 TSLIG3A ATXN2 RPS14 RPL13A RPS27L RPS26 TNPO1 TUBB SERBP1 HNRNPH1 SUPT5H RPS6 RPL5 RPL8 RPL26L1 RPL28 LARP1 RPS18 STRAP GCN1 MKI67 WDR82 GTF2I HNRNPM HNRNPH3 PNN CASC3 RPS16 RPS3A SF3A1 H2AC8

Column: ADVS-9999-e77622-s001.pdf-6-CTCF; ADVS-13-e77622-s004.pdf-6-CTCF
Genes (43): RRBP1 NKAP GEMIN2 YBX1 EMD YTHDF2 CNOT1 RPS28 NOP2 RPL37A PPIL4 RPS7 CPSF3 CPSF2 RPL22 SSBP1 RPL23A PRPF8 RPL36 RPL4 RBM28 SRPK2 EIF3H RPS17 RPL35A PES1 RPL35 RNPS1 CELF1 PKP4 RPL22L1 KPNA1 STAU1 CLTC SRRM2 YWHAZ C1QBP RPS4X OTUD4 DDX50 SAP18 STUB1 NOP58

Column: ADVS-9999-e77622-s001.pdf-7-SNRPA1; ADVS-13-e77622-s004.pdf-7-SNRPA1
Genes (34): RPL36AL EIF4E2 PAIP2 UBAP2L IRS4 CPSF1 NCBP1 PUM1 KRT10 RPS27A UBTF GPBP1L1 EIF3G STAG2 RSL1D1 HNRNPUL2 LTV1 WRNIP1 H1-2 PTGES3 SF3B2 CSNK2B HNRNPC IPO4 RBM14 SAFB RPL18 ASCC3 RAD21 HTATSF1 RBM4 GRB2 ACTB SFPQ

Column: ADVS-9999-e77622-s001.pdf-9-SND1; ADVS-13-e77622-s004.pdf-9-SND1
Genes (34): RPLP0 FXR1 DDX18 HDAC1 ZNRD2 TRIM28 DSP RBM27 NOC2L RPL15 MRPS26 IPO5 DDX3X ZC3H4 FBL RPL7 FIP1L1 PGAM5 EFTUD2 THOC2 EIF4G1 RPS8 HNRNPL DHX30 RPL6 RTCB CEP170 VIM EIF3F CNOT3 GPATCH4 MTA2 LIG3 RANBP1

Column: ADVS-9999-e77622-s001.pdf-10-SNU13; ADVS-13-e77622-s004.pdf-10-SNU13
Genes (43): ADAR SLC25A5 TJP1 NOP56 CPSF7 RPL10 KHDRBS1 HNRNPR TMPO MATR3 FMR1 RPS9 H1-10 U2AF2 HNRNPUL1 RPSA GPATCH2 HADHA RPL27 CCDC124 H3C12 DDX39A EIF5A RPL17 NVL RPS29 CLNS1A SRSF7 RPL11 CSDE1 TOP2B RPL30 RPLP2 RCN2 MDN1 TXN FXR2 MTREX TUBB4B RPS21 SSRP1 SUGT1 SMARCA5

Column: ADVS-9999-e77622-s001.pdf-11-CHERP; ADVS-13-e77622-s004.pdf-11-CHERP
Genes (44): SNRNP200 VRK3 SON ZRANB2 TRMT10C CHLSN DFFA SF3B1 HMGB1 NKRF SF3B3 PCBP1 DDX5 RPS23 RPS2 RP9 VCP KPNA6 PRRC2B TWNK RPLP1 SRSF3 WDR33 PRPF19 TRIM25 RPA2 PRPF6 RPS5 H4C16 ILF2 POLDIP3 SNRPG LUC7L3 SENP3 SPATS2L C1orf35 TFAM EBNA1BP2 EIF3A TECR PCBP2 EEF2 PARP1 SPTY2D1

Column: ADVS-9999-e77622-s001.pdf-12-RBM10; ADVS-13-e77622-s004.pdf-12-RBM10
Genes (9): XRCC6 FTSJ3 XRCC5 SRPK1 RBM34 GNL3 DNAJA1 DDX54 BRD2

Column: ADVS-9999-e77622-s001.pdf-14-RPA1; ADVS-13-e77622-s004.pdf-14-RPA1
Genes (27): HNRNPF HNRNPA1 POLE GIGYF2 NOL9 DHX9 U2SURP HNRNPU RPS15A GTF3C1 PELP1 MYBBP1A EIF3E EIF3D RSBN1L TP53 KRT2 XRN2 HNRNPK RPL37 GPBP1 NOP16 SNRNP70 SF3B6 GEMIN4 EIF3I POLR3A

Column: ADVS-9999-e77622-s001.pdf-15-RBMX; ADVS-13-e77622-s004.pdf-15-RBMX
Genes (35): KPNA2 GIGYF2 NOP16 SNRNP70 PA2G4 RSBN1L GPBP1 MRPS34 PELP1 GEMIN4 RPL37 ANP32E EIF3E TP53 HNRNPU XRN2 FAM133B EIF3I EIF3D HNRNPF RPS15A U2SURP NOL9 RPA1 KRT2 HNRNPK SF3B6 HNRNPA1 GTF3C1 DHX9 POLR3A POLE MYBBP1A RPS15 MAP7D1

Column: ADVS-9999-e77622-s001.pdf-16-SYNCRIP; ADVS-13-e77622-s004.pdf-16-SYNCRIP
Genes (36): EXOSC8 CFL1 THOC3 RBM17 MRPS22 RBM12B TRA2B PPA1 KRT9 RPL13 DEK SART3 TEX10 KHDRBS3 KIF23 NSUN2 HNRNPA2B1 EIF6 YTHDC1 RNH1 DSTN XAB2 AKAP8 KRT1 PELO USP10 GTF3C2 GTF3C5 ZFR KIF2A SUPT6H TRIM26 HSPA8 POLRMT YLPM1 NAT10

Column: ADVS-9999-e77622-s001.pdf-17-RBBP4; ADVS-13-e77622-s004.pdf-17-RBBP4
Genes (38): RNF214 UTP6 WBP4 EIF3B SRSF10 BRIX1 HNRNPA3 DHX15 RBM15 SEC16A DYNLL1 ZMYM4 LARP4B ZNF326 BUD31 RPL10A ZNF768 RFC2 GTF3C3 THBS1 AIP RRP7A BANF1 SRSF6 TOPBP1 SKP1 LUC7L2 SSB RBM25 THOC1 ASCC2 BAG4 ELAVL1 SUB1 CHD7 EIF3M CWC25 PTBP1

Column: ADVS-9999-e77622-s001.pdf-18-FASN; ADVS-13-e77622-s004.pdf-18-FASN
Genes (35): LENG8 TTLL12 SRSF5 TK1 NMD3 ILKAP RUVBL1 PPP1CB COXFA4 RPL24 FAM120A NUCLEOLIN LEMD2 G3BP2 RPL34 DNAJA2 TUFM BAG2 ZNF638 FUS MCMBP ELAVL2 CTNND1 SNRPD2 CSNK2A1 KPNB1 UTP4 FHL1 ADNP RRS1 CHTOP SLIRP DDX27 IARS1 GAR1

Column: ADVS-9999-e77622-s001.pdf-20-GTPBP4; ADVS-13-e77622-s004.pdf-20-GTPBP4
Genes (24): RFC4 TAF15 CDC5L NEURL4 SMU1 RUVBL2 DBT PRKRA MTA1 SRSF2 RPA3 CKAP2 TRMT1L RPL26 GTF3C4 PPP2R1A CCT3 GSPT1 RALY SLC25A3 WDR12 ANP32A DHX36 RNF113A

Column: ADVS-9999-e77622-s001.pdf-21-POLR3B; ADVS-13-e77622-s004.pdf-21-POLR3B
Genes (35): PPIA POLR2E GFM1 XRCC1 PABPN1 ASCC1 KRT5 DDX23 AP3D1 WDHD1 TACO1 RCL1 EIF4G3 SRSF9 BAZ1B HNRNPDL PPIL3 SAFB2 CWF19L2 DDX20 XPOT EXOSC9 ZNF622 EIF3L NUDT11 XPC PHC2 HNRNPA0 SNW1 IPO7 DHX29 SNRPE EXOSC3 NOSIP AGK

Column: ADVS-9999-e77622-s001.pdf-22-RFC5; ADVS-13-e77622-s004.pdf-22-RFC5
Genes (47): FUBP3 THOC6 CAPRIN1 SMC4 SLU7 MCM5 PPAN TPX2 PRMT1 FANCI ZBTB10 SART1 AQR GNL2 OGDH HMGB2 RRP15 XPO5 RPL31 RCC2 CHD8 DCAF7 TES RBMX2 DIS3 SRP9 WDR3 KPNA3 NCBP3 CNBP PPHLN1 SCML2 BAZ2A COMT SNRNP40 HERC5 UHRF1 ZNF512 THOC5 MKRN2 EEF1G SNRPC RPL38 NAPA CPSF6 RAVER1 USP22

Column: ADVS-9999-e77622-s001.pdf-23-KHSRP; ADVS-13-e77622-s004.pdf-23-KHSRP
Genes (38): DDX39B DLST POLR1C TUBG1 XRN1 CDC45 DOCK7 PKP2 WAPL POLD1 MRPL24 SMC2 SEC13 SLC25A1 ASH2L SRBD1 NR2F2 EXOSC5 EXOSC4 DHX40 ZBTB11 PRIM2 CAD YARS1 MAZ POLA2 ZMYM3 WDR5 PRMT5 TGS1 HEATR3 LRPPRC MRPS25 HACD3 HDAC2 SNX18 NDUFS1 WDR36

Column: ADVS-9999-e77622-s005.pdf-1-AIP; ADVS-13-e77622-s003.pdf-1-AIP
Genes (23): IMPA2 CLIC1 POLRMT NFIB PDHX PSMA7 IGF2BP3 CCN1 DDX3X SDCBP CBX4 MGST3 PRMT5 PIK3C2A PGRMC1 DVL2 EIF3F HAT1 TRAFD1 SUPT5H NOP56 PES1 SCD

Column: ADVS-9999-e77622-s005.pdf-2-MYL12B; ADVS-13-e77622-s003.pdf-2-MYL12B
Genes (23): HNRNPDL AXIN1 EIF3D ZNF609 SLC16A3 EIF3H INPPL1 RNF113A CEP290 DHX15 CHUK ARPC2 SPTLC1 ARPC1B CASC3 ATP2A1 PGRMC2 SEC16A AURKA ANKRD28 MAPK13 NKRF U2SURP

Column: ADVS-9999-e77622-s005.pdf-3-RRP8; ADVS-13-e77622-s003.pdf-3-RRP8
Genes (25): ZNF207 BUB3 LANCL1 HNRNPR KRT86 RBFOX2 HTATSF1 PRPF4 NDUFS5 MED7 SART1 CALU ZBTB43 SYNGR2 EIF4G3 MYO1B KLF4 EEF1E1 PHGDH NUDT21 PRPF3 PSMD3 TXNL1 ACTN4 AKAP8

Column: ADVS-9999-e77622-s005.pdf-4-ZNRD2; ADVS-13-e77622-s003.pdf-4-ZNRD2
Genes (23): ANKRD17 SYNCRIP ZFC3H1 H2BC12 SMARCA5 WDR1 USO1 DNAJC13 KPNA6 CTNND1 ZC3H11A NDUFS7 CPNE3 GGCT CCNT1 DPM1 DKC1 PQBP1 MED14 EIF5B EIF4E2 KDM1A PPFIA3

Column: ADVS-9999-e77622-s005.pdf-5-NIPSNAP2; ADVS-13-e77622-s003.pdf-5-NIPSNAP2
Genes (23): SRSF10 MED24 NCOR1 BANF1 PRPF40A FLNB CSDE1 NDUFS3 MACROH2A1 VPS26A SF3B1 SERPINB7 WBP4 CS ERLIN1 MED6 SNRNP200 PDCD6 PEX14 GIGYF1 SURF6 PRKRA ALOX12B

Column: ADVS-9999-e77622-s005.pdf-6-NUP155; ADVS-13-e77622-s003.pdf-6-NUP155
Genes (23): MTA2 WDHD1 ZRANB2 GPX5 EIF3J IDH1 SORBS2 TOX4 ATP5PD CCNK HEXIM1 UBR5 EIF3G PHF14 RECQL5 CEP152 PCF11 RSL1D1 TJP3 LUC7L3 PRPF6 SRP72 KIF4A

Column: ADVS-9999-e77622-s005.pdf-7-VAPB; ADVS-13-e77622-s003.pdf-7-VAPB
Genes (22): NDUFA10 TDP2 WIZ CP BAG2 HERC2 GLUD1 CYB5R3 SLU7 CPSF4 ACTL6A IPO7 AIFM1 BAG3 SMC2 HSPA4L SOD1 MED26 MT-CO2 LDHA TACC2 BAG4

Column: ADVS-9999-e77622-s005.pdf-8-PNP; ADVS-13-e77622-s003.pdf-8-PNP
Genes (26): APOC3 CSTA CA2 CSN1S1 CSN3 A2M CSN2 SERPINC1 C5 FTH1 KRT6A LMNA CAT GOT2 C1R ALB TFRC FN1 ALDOA COL1A1 KRT14 ASS1 LTF COL3A1 C3 PGK1

Column: ADVS-9999-e77622-s005.pdf-9-CSTB; ADVS-13-e77622-s003.pdf-9-CSTB
Genes (27): S100A6 RPN1 RPN2 ARG1 GAPDH TFAP2A KRT8 S100A9 RPLP0 HRG S100A8 SSB HSPB1 RPLP1 PTMA ATP1A1 GSN SLC25A5 EIF2S1 HLA-A ANXA1 KRT18 KRT1 ATP5F1B KRT6B CFI RPLP2

Column: ADVS-9999-e77622-s005.pdf-10-CKM; ADVS-13-e77622-s003.pdf-10-CKM
Genes (28): HSP90AA1 HEXB RHOC CYC1 PFKM ANXA6 HNRNPC TUBB IVL APRT SLC3A2 P4HB CTSD PRSS1 PDHA1 PFN1 NPM1 ANXA2 COL1A2 LDHB ENO1 THBS1 GPI CAPN1 EPRS1 SNRNP70 HSP90AB1 TPM3

Column: ADVS-9999-e77622-s005.pdf-11-NFIC; ADVS-13-e77622-s003.pdf-11-NFIC
Genes (30): CTSA CALM1 HSPA1A PARP1 STS H1-4 COX6C SNRPA ZFTRAF1 DLAT CLTB SRGN ANXA5 KRT16 POLA1 HSPD1 RPS17 KRT7 CLTA ALDOC HNRNPA1 PRSS56 H2AZ1 H2AC17 GSTP1 TXN VIM C4A LGALS1 RPSA

Column: ADVS-9999-e77622-s005.pdf-12-HSPA5; ADVS-13-e77622-s003.pdf-12-HSPA5
Genes (27): HSPA8 P4HA1 KRT10 DBT TOP2A MTHFD1 IMPDH2 PABPC1 XRCC5 KRT3 KRT5 ADH5 KRT13 TOP1 XRCC6 RNH1 PEPD CKB HARS1 TPR PIP EPB41 EEF2 LAMP1 SLC25A6 PCNA SLC25A4

Column: ADVS-9999-e77622-s005.pdf-13-ALAD; ADVS-13-e77622-s003.pdf-13-ALAD
Genes (26): ETFA PKM PGAM2 SNRPB IDE MYOD1 RPS2 PRKCSH EZR HSP90B1 RPA2 JUP ACP3 TRIM27 NME1 RAC2 COX7A2 PRKAR2A ENO3 MIF HNRNPL DSP PLS3 DARS1 AKR1B1 GFAP

Column: ADVS-9999-e77622-s005.pdf-14-CBR1; ADVS-13-e77622-s003.pdf-14-CBR1
Genes (26): ARF4 LGALS3 TCP1 HMGA1 ATF6 H1-5 YBX3 TRIM21 RPL35A PRKACA CTPS1 H1-2 RCC1 UBTF GOT1 RPL17 GM2A DDX5 RPL7 POR VCL KRT15 NUCLEOLIN PTPN1 POLR2C IGFBP3

Column: ADVS-9999-e77622-s005.pdf-15-CSNK2A2; ADVS-13-e77622-s003.pdf-15-CSNK2A2
Genes (25): RPS3 COMT GPX3 UQCRC2 FBL TGM1 TUBG1 SPRR2D SFPQ PAICS TCEA1 PSMB1 PPIB UBA1 FLNA FLG PVALB VDAC1 EIF2S2 FBLN1 ANXA7 LMNB1 HNRNPA2B1 CDK11B TBP

Column: ADVS-9999-e77622-s005.pdf-16-LORICRIN; ADVS-13-e77622-s003.pdf-16-LORICRIN
Genes (27): MCM3 EIF4B PTBP1 APC ACP1 U2AF2 CALML3 S100A4 YY1 EEF1G S100P TARS1 ATP5F1A CCNC YWHAQ CFL1 RPS12 AHCY AK4 EEF1B2 POLR2A PSMA4 AZGP1 RPL13 RPL10 PSMA1 MSN

Column: ADVS-9999-e77622-s005.pdf-17-RPA1; ADVS-13-e77622-s003.pdf-17-RPA1
Genes (26): RPL12 PRDX5 CANX PSMA5 WEE1 PSMB4 CDC27 CALR EEF1D LOX PDIA3 PSMB5 PPP2R1A CAD GTF2E1 PEBP1 SERPINB3 ABCD3 GRN S100A2 PRDX6 MPG TKT PRDX3 LAP3 PSMB6

Column: ADVS-9999-e77622-s005.pdf-18-POLR2B; ADVS-13-e77622-s003.pdf-18-POLR2B
Genes (24): MAPK4 CSTF2 SDHA S100A11 MCM5 APOBEC3A LCN1 PYCR1 CPS1 PRSS3 STIP1 TIA1 PRDX2 CASP14 MCM7 HNRNPH3 HNRNPH1 HSPA4 S100A7 SHMT2 SFN ABCD1 YWHAB ATIC

Column: ADVS-9999-e77622-s005.pdf-19-CTNNA1; ADVS-13-e77622-s003.pdf-19-CTNNA1
Genes (28): FUS COPB2 MYH9 KRT2 PHB1 RPA3 ATP5F1C BSG DLST PSMC2 CTNNB1 TIMP3 RFC1 SRP14 SERPINB6 RPL22 MYH10 TALDO1 GLRX KRT9 RFC4 PPP1CC TAGLN2 LONP1 RPL4 RFC2 RBMX DEK

Column: ADVS-9999-e77622-s005.pdf-20-ATP6V1A; ADVS-13-e77622-s003.pdf-20-ATP6V1A
Genes (23): MDH2 EIF2S3 RPL13A CCT6A RFC5 RPL3 ARL1 ETV6 MTREX HADHA HSPA9 IARS1 MDH1 RPS19 TMPO RPS27 FEN1 CAPG ANP32A DDOST HAL RFC3 EIF4A3

Column: ADVS-9999-e77622-s005.pdf-21-LRPPRC; ADVS-13-e77622-s003.pdf-21-LRPPRC
Genes (22): RPL27A ATP5PO LGALS7B ME1 CAPZB RPS5 RPL28 MKI67 RPL29 RPL5 VDAC2 RPL21 IQGAP1 MATR3 RANBP1 PRCP RPS10 RPL35 PPP3CC QARS1 RPS9 NOP2

Column: ADVS-9999-e77622-s005.pdf-22-SERPINB4; ADVS-13-e77622-s003.pdf-22-SERPINB4
Genes (25): CSNK1A1 PRRC2A RBM25 SRP9 RPL34 NUP153 CCT5 RANBP2 ALDH9A1 MASP1 PRIM2 AARS1 FASN MRPL19 TMED10 TAF6 YLPM1 LIG3 MCM2 CCT3 GSS PSMB3 TUFM PSMB2 PTDSS1

Column: ADVS-9999-e77622-s005.pdf-23-MRE11; ADVS-13-e77622-s003.pdf-23-MRE11
Genes (26): FXR1 POLR2H HNRNPM RAB7A CCT8 CAPZA1 MSH6 SMARCA4 DAP3 SERPINB8 RBM5 ST13 SSR4 RPL14 CDK9 CPT1A SERPINH1 HNRNPF KPNA2 FXR2 KPNA1 HSD17B4 GDI2 HNRNPA3 CCT4 EMD

Column: ADVS-9999-e77622-s005.pdf-24-NUP98; ADVS-13-e77622-s003.pdf-24-NUP98
Genes (23): NAP1L1 SEC13 ADAR NPEPPS VCP YARS1 MFAP4 COPA HADHB BLM MFAP1 ATN1 ALDH18A1 POLR2K OXCT1 RARS1 SLC25A1 CLNS1A HNRNPH2 SEC24C SUB1 ACLY ELL

Column: ADVS-9999-e77622-s005.pdf-25-SUMO3; ADVS-13-e77622-s003.pdf-25-SUMO3
Genes (26): MARS1 RRP1 NDUFA6 EIF3B UBE2D3 TMEM33 UBE2N MYL6 RAB2A TPI1 S100A10 EIF3E ATP5MF RPS20 SEC61B WDR4 ARPC4 DSTN EPPK1 RAB5B ACTB EIF4A1 EIF6 CTBP2 PSMA6 GEMIN4

Column: ADVS-9999-e77622-s005.pdf-26-RAB14; ADVS-13-e77622-s003.pdf-26-RAB14
Genes (25): RPS3A RPS14 RPL27 ARF3 RPS18 PPP1CB PPP1CA YWHAG RPS7 WDR5 RPL37A YWHAE RPS8 MAGOH RPL15 DCAF7 ACTR2 RPS15A RPS23 STXBP1 LYZ ACTR3 RPS16 HNRNPK RAP1B

Column: ADVS-9999-e77622-s005.pdf-27-RPS29; ADVS-13-e77622-s003.pdf-27-RPS29
Genes (23): RAB11A RPL23 RPL23A PPP2CB RPS15 ACTA2 RPS25 SNRPD1 H4C16 SNRPE SNRPD2 RPS24 SNRPF RPS11 RPL7A RAN RPS13 RPS6 SNRPD3 LSM3 RPS4X TMSB4X RAB1A

Column: ADVS-9999-e77622-s005.pdf-28-RPS26; ADVS-13-e77622-s003.pdf-28-RPS26
Genes (22): RPS21 YWHAZ RPL8 DYNLL1 RPL39 AP2B1 ACTG1 TRA2B RPL32 RPL10A SKP1 RPL11 RPS28 PPIA RPL30 RPL31 GNB2 RPS27A EIF5A FAU RPL38 RACK1

Column: ADVS-9999-e77622-s005.pdf-29-TMSB10; ADVS-13-e77622-s003.pdf-29-TMSB10
Genes (29): LACTB CSNK2B PRKDC ERH YBX1 RPL24 TUBA4A TUBB4B RPL19 SRPK2 NOP14 HBB EIF4G2 PSPH H3C12 EEF1A1 PITX1 HBA2 MRPS5 GTF2I DCD SMAD3 CTAG1B RBM6 SRSF3 MRPS15 MRPS34 CSNK2A1 MRPS22

Column: ADVS-9999-e77622-s005.pdf-30-XIAP; ADVS-13-e77622-s003.pdf-30-XIAP
Genes (26): DR1 SRSF2 SLC25A11 SPTBN1 CYCS SET SLC25A3 PFKP TFAM RBM10 SLC7A5 DSG1 CLTC RPL18A KIF23 PLOD1 EWSR1 OGDH TOP2B U2AF1 HNRNPU FABP5 PURA NFKB2 RPL6 CDC42EP1

Column: ADVS-9999-e77622-s005.pdf-31-CAV1; ADVS-13-e77622-s003.pdf-31-CAV1
Genes (24): ERCC6 PTPN12 KHDRBS1 POLE GFPT1 EIF4G1 CKAP4 CRYZ KRT17 GLO1 SRSF1 EXOSC9 DHX9 TGM3 PRDX1 SRSF11 ARHGAP1 RPL18 PRKCD FMR1 CSTF1 SSBP1 RELA TJP1

Column: ADVS-9999-e77622-s005.pdf-32-GOLGA3; ADVS-13-e77622-s003.pdf-32-GOLGA3
Genes (23): NCBP1 GRSF1 GOLGA2 SSRP1 NFIA SF3A3 CHD3 AIMP1 NSUN2 NUP160 MZT1 DSC1 SFSWAP ILF2 TRAP1 GTF3C1 KIF5A AHNAK RBBP4 ILF3 CPSF1 TRAF2 EP300

Column: ADVS-9999-e77622-s005.pdf-33-MYO1E; ADVS-13-e77622-s003.pdf-33-MYO1E
Genes (23): AIMP2 HNRNPA0 NFATC3 MRPL28 PPFIA1 PABPC4 EIF3I PPP2R5C STK3 SRSF9 SRSF6 CSTF3 CBX3 PRDX4 SRSF5 PSMD2 TRIM28 IK G3BP1 UBE2V1 TARDBP FLII SEMA3B

Column: ADVS-9999-e77622-s005.pdf-34-TCOF1; ADVS-13-e77622-s003.pdf-34-TCOF1
Genes (26): HNRNPD MED21 SQSTM1 KEAP1 SNTB1 UBAP2L ARHGEF7 EIF3A SPTAN1 PKP1 BOP1 TTLL12 TUBB3 SNW1 CIRBP CAMK2B PRP4K TRA2A KRR1 SF3B2 HDAC1 TOP3A ASAH1 BLMH SAFB2 EXOSC2

Column: ADVS-9999-e77622-s005.pdf-35-FHL2; ADVS-13-e77622-s003.pdf-35-FHL2
Genes (27): GSE1 RCN2 TRIM25 CTTN ZNF638 GANAB FKBP8 CLINT1 KPNB1 RRP1B CHD4 FAT1 GPNMB SLBP LBR MAP7 RBM39 LASP1 KRT33B NOLC1 DYNC1H1 MCM6 MVP ITPR2 DSC3 CAPRIN1 USP10

Column: ADVS-9999-e77622-s005.pdf-36-NUMA1; ADVS-13-e77622-s003.pdf-36-NUMA1
Genes (28): KRT72 SART3 CYTH1 TOMM20 ELOB EIF4H SAFB GAPVD1 PCBP1 PTGES3 NONO MED22 RALBP1 PCBP2 SF3B3 RCN1 PSMD6 EFTUD2 SF3A1 PDIA6 SF3B4 TNIP1 CDSN PLEC SF1 KARS1 RBBP5 PPA1

Column: ADVS-9999-e77622-s005.pdf-37-TRIP13; ADVS-13-e77622-s003.pdf-37-TRIP13
Genes (22): MAPRE1 FSCN1 RBBP7 CST6 PCK2 TRIP6 SMN2 DDB1 CPSF6 CPEB4 UGP2 OASL NDUFA9 SRSF7 ECM1 SYPL1 MRPL23 MED1 TRIP4 IMMT ELAVL1 CDC37

Column: ADVS-9999-e77622-s005.pdf-38-HNRNPUL2; ADVS-13-e77622-s003.pdf-38-HNRNPUL2
Genes (24): PCID2 CRTC2 PRRC2B FAM133B SPOUT1 SGO2 CSPP1 MIA3 SMU1 FNDC3B GNAS DNTTIP2 PHLDA2 TSLIG3B MAP7D1 ZNF326 FLG2 PDCD4 LARP7 GPATCH4 TSR1 RRP12 CEP170 LSM12

Column: ADVS-9999-e77622-s005.pdf-39-UBAP2; ADVS-13-e77622-s003.pdf-39-UBAP2
Genes (25): RC3H1 KPLCE ATAD3B RSBN1 KPRP RBM26 ARL6IP4 NCBP2AS2 AHDC1 ZNF318 NIPBL KANK2 FOCAD KRT80 RIF1 MRPL14 CAVIN1 ECPAS KRT79 IQSEC1 MCTP2 RNF213 ZCCHC8 CDC42BPA MAST2

Column: ADVS-9999-e77622-s005.pdf-40-LETMD1; ADVS-13-e77622-s003.pdf-40-LETMD1
Genes (24): MIDEAS RPL22L1 FIP1L1 CRTC3 WDR82 NCCRP1 ANKRD11 SND1 PRPF8 FGD6 USP54 RPS27L GIGYF2 MED27 SACK1H LARP4 ALKBH5 BCOR SBSN TAF2 EDC4 CEP85 LARP1 TUBA1A

Column: ADVS-9999-e77622-s005.pdf-41-DDX46; ADVS-13-e77622-s003.pdf-41-DDX46
Genes (24): RBBP6 MYPN IRF2BP2 PHF5A TRMT10C PHLDB2 EIF3M CYFIP1 MRPL10 PATL1 RAI1 ZC3HAV1 MYH14 KRT77 TRMT1L NUP54 DHX30 DHX29 NUFIP2 POGZ WAPL PEG10 PABPN1 KCTD20

Column: ADVS-9999-e77622-s005.pdf-42-MTDH; ADVS-13-e77622-s003.pdf-42-MTDH
Genes (26): LONP2 ZC3H18 ANKRD13B LUZP1 DHX37 ALYREF CHERP SPATS2 CDAN1 NCAPG2 SUGP2 ZNF598 MISP RAVER1 DDX42 HRNR TBC1D10C PPFIBP1 KTN1 PHF6 ADGRA3 SERPINA12 MCAT CCAR1 DNAAF5 RBM12B

Column: ADVS-9999-e77622-s005.pdf-43-FTSJ3; ADVS-13-e77622-s003.pdf-43-FTSJ3
Genes (23): ZNF687 CCNYL1 KRT78 SERBP1 ASCC3 TMEM86A SYNPO MIER1 CDYL2 PELP1 CPSF7 HROB ARFGAP1 MIER2 PRPF38A CCAR2 SRRM1 TXNDC5 STK11IP NKAP XRN1 PLCD3 STAG2

Column: ADVS-9999-e77622-s005.pdf-44-LEMD2; ADVS-13-e77622-s003.pdf-44-LEMD2
Genes (25): GTF3C2 SMARCC2 IPO4 CMAS BPIFB1 SHCBP1 BRIX1 RP9 DDX54 TSLIG3A GPX8 NUP210 PPIL4 LSM14A NFATC2IP GEMIN5 ELP5 SDR9C7 STT3B PATJ CHD6 SHROOM3 WDR36 SLC30A7 DLG5

Column: ADVS-9999-e77622-s005.pdf-45-PDCD6IP; ADVS-13-e77622-s003.pdf-45-PDCD6IP
Genes (27): TFAP2C PALLD GCN1 RTF1 POF1B H1-10 BBX FAM168A LARP4B EVPL SEPTIN8 DGCR8 GGH HSPH1 SYMPK DDX1 LMO7 TRIM41 HDAC2 PSPC1 DHX38 GATAD2B TAF15 ATXN2L NR4A3 MRPS27 SNRNP27

Column: ADVS-9999-e77622-s005.pdf-46-DDX17; ADVS-13-e77622-s003.pdf-46-DDX17
Genes (25): ERGIC1 AP2M1 LRRC59 GPKOW DVL3 TUBGCP3 MAGOHB MAL2 FUBP1 FAF2 CELF1 KHSRP USP7 UPF1 RPL36AL ARHGEF2 ARHGEF1 RCN3 MED12 RAD50 CAVIN3 FLYWCH2 GRAMD1A GATA6 PBXIP1

Column: ADVS-9999-e77622-s005.pdf-47-REPS1; ADVS-13-e77622-s003.pdf-47-REPS1
Genes (24): RBM17 DAZAP1 DNAJA3 MSI2 GRAMD2B RRP36 EDC3 NEURL4 ZBTB10 EHMT2 PDLIM5 PGAM5 ATP5MK RBMXL1 FUBP3 MED30 SCYL1 SNRNP40 HMCES AJUBA DDX27 MUCL1 RBM33 S100A16

Column: ADVS-9999-e77622-s005.pdf-48-ZFR; ADVS-13-e77622-s003.pdf-48-ZFR
Genes (26): MMS19 SRPK1 FMNL2 MIA2 CDK5RAP2 CDC5L PKP4 LENG8 DOCK7 NACC1 RBM14 YTHDC1 PARK7 CAPNS2 PSMD1 QKI WRNIP1 RNF2 TWNK ARHGEF17 PPP1R10 TRIM47 MED15 RBM15 SERPINB12 GSDMA

Column: ADVS-9999-e77622-s005.pdf-49-POP1; ADVS-13-e77622-s003.pdf-49-POP1
Genes (26): DDX50 DIDO1 DNAJC7 TXNDC17 MRPL34 PKP2 COPS4 PRMT1 PHB2 SDF4 CCT7 EBNA1BP2 WDR77 RBM42 MYBBP1A HSD17B10 FOXC2 HNRNPAB MGST2 CPNE1 ATXN2 NIPSNAP1 GRWD1 BTBD10 TUBGCP2 RIOK1

Column: ADVS-9999-e77622-s005.pdf-50-MCMBP; ADVS-13-e77622-s003.pdf-50-MCMBP
Genes (22): TMED9 CARD14 GNL3 POLDIP3 SRRT TMEM43 HNRNPUL1 SF3B5 WDR18 DDX23 MED10 NUSAP1 EIF2A C1orf35 NOC4L KIFC3 TUBB6 UTP14A MRPL13 RAB11FIP5 ANP32E RBM4

Column: ADVS-9999-e77622-s005.pdf-51-NIFK; ADVS-13-e77622-s003.pdf-51-NIFK
Genes (25): MKRN2 SLIRP ZC3H12C UNC45A ADNP RACGAP1 WDR33 BKGD TBL1XR1 BOLA2B TOLLIP MAGT1 KRT23 NAT10 GTPBP4 PPIL3 PAIP1 ALOXE3 EPB41L4B CNOT12 NSRP1 SLC25A18 XRN2 CDC42EP4 LSG1

Column: ADVS-9999-e77622-s005.pdf-52-CHMP4B; ADVS-13-e77622-s003.pdf-52-CHMP4B
Genes (27): CLSPN MOV10 NMNAT1 CBX8 BICC1 EPB41L5 JPH1 LRRC40 ACTR5 S100A14 MED20 CACYBP MRM3 TRABD RPF2 GPBP1L1 XPO5 CHD8 EHMT1 STEEP1 NOL6 AZI2 MRPL47 ESRP2 VTA1 C8orf33 TANC2

Column: ADVS-9999-e77622-s005.pdf-53-EXOSC4; ADVS-13-e77622-s003.pdf-53-EXOSC4
Genes (20): DECR2 UTP3 LUC7L DDX21 SLX9 MED4 SAR1A PPAN DDX19A STAU2 EXOSC3 MED17 IMP3 GNL3L ATAD3A DDX28 MTPAP DROSHA DDX18 BAZ1A

Column: ADVS-9999-e77622-s005.pdf-54-RBM28; ADVS-13-e77622-s003.pdf-54-RBM28
Genes (24): TECR DPP3 SLTM GPATCH2L TLR7 TMOD3 MAP3K20 MED29 BCLAF1 TRMT1 GAR1 CHCHD3 CDK12 QPCTL WDR70 NHP2 HOXC10 GPATCH2 FAM120A ARGLU1 RNF216 SYBU CWC25 MRPL22

Column: ADVS-9999-e77622-s005.pdf-55-IGF2BP1; ADVS-13-e77622-s003.pdf-55-IGF2BP1
Genes (26): TJP2 TCF20 TES AFF4 CHD7 SLAIN2 NHSL3 SLC25A10 RRBP1 RBM27 RCC2 ATXN10 HSPBP1 CCDC59 CALML5 RERE ABCF2 CPSF2 EIF3K LARS1 LIMA1 MED11 PEF1 DMBT1 LIMD1 SRP68

Column: ADVS-9999-e77622-s005.pdf-56-TBK1; ADVS-13-e77622-s003.pdf-56-TBK1
Genes (22): DDX20 MOSPD1 TASOR HERC5 CPSF3 DPP7 CPA4 GTF3C4 SEPTIN9 ANAPC7 NUDT5 BAZ1B SLC25A13 RALY TRMT112 BAZ2A GTF2IRD1 PUF60 DDX41 RCOR1 CYB5R1 MED13

Column: ADVS-9999-e77622-s005.pdf-57-PACSIN3; ADVS-13-e77622-s003.pdf-57-PACSIN3
Genes (23): NOB1 SMC3 MED23 AGO2 MTUS1 ZMYND8 RPL26L1 RTRAF SRRM2 TMCO1 PADI1 PRPF19 STUB1 AKAP8L MAGED2 ZC3H4 DIMT1 MYO6 MYO5B TPX2 G3BP2 PA2G4 LIMCH1

Column: ADVS-9999-e77622-s005.pdf-58-RUVBL2; ADVS-13-e77622-s003.pdf-58-RUVBL2
Genes (23): LUC7L2 EIF3L MRPS17 RUVBL1 GIT1 SUGT1 WBP11 MED16 CARHSP1 STRAP PLAA THRAP3 MRPS7 SF3B6 NOSIP MED31 RTCB NOP58 ACOT9 PPIL1 CDYL FNDC3A MRPS23

Column: ADVS-9999-e77622-s005.pdf-59-RPL36; ADVS-13-e77622-s003.pdf-59-RPL36
Genes (24): CHTOP PEX16 CCDC9 GTF3C5 SAMHD1 GTF3C3 YTHDF2 SNX9 PKP3 IRS2 CFAP20 MYO5A RBM8A HBS1L KNSTRN DCAF1 SAMM50 NCOR2 MRPS18B PRRC2C MTCL1 TSSC4 TBL2 SUPT16H
